Paper: PMC7608423
Source: Rummagene, which extracts columns of genes from supplementary tables. Genes are given as human symbols even where the study used another organism, and not in the table's order.

Column: 41431_2020_639_MOESM1_ESM.docx-6-Gene
Caption: Our method is based on the observation that under the collapsing test COLL (see **Supplementary Note a**)  TheExhaustiveGenomicScan_Supplementary_Revision2
Genes (22): ABCA1 ACAD10 APOE ARHGAP21 B3GLCT C3 C9 CETP CFH CFI CIMIP1 CNN2 COL4A3 COL8A1 CTRB2 LIPC MMP9 RAD51B SLC16A8 TGFBR1 TRPM3 VEGFA

Column: 41431_2020_639_MOESM1_ESM.docx-7-Locus; 41431_2020_639_MOESM1_ESM.docx-11-Locus
Caption: Our method is based on the observation that under the collapsing test COLL (see **Supplementary Note a**)  TheExhaustiveGenomicScan_Supplementary_Revision2
Genes (9): ACAD10 C3 C9 CFH CFI HERC1 KCNT2 TNXB WHR1

Column: 41431_2020_639_MOESM1_ESM.docx-8-Overlapping_genes; 41431_2020_639_MOESM2_ESM.xlsx-T1_Significant_bins_AAMD-overlaped_genes
Caption: Our method is based on the observation that under the collapsing test COLL (see **Supplementary Note a**)  TheExhaustiveGenomicScan_Supplementary_Revision2
Genes (28): ABHD16A BAG6 BTNL2 C1orf53 C2 C3 C9 CFI CYP21A2 FUT6 FYB1 HLA-B HLA-DRA HTRA1 LSM2 LST1 LY6G5C MICB NEK7 NFKBIL1 NOTCH4 NRTN PRRC2A SLC44A4 SYN3 TNXB TSBP1 VARS1

Column: 41431_2020_639_MOESM1_ESM.docx-9-Locus_name
Caption: Our method is based on the observation that under the collapsing test COLL (see **Supplementary Note a**)  TheExhaustiveGenomicScan_Supplementary_Revision2
Genes (38): ABHD16A ATF6B BAG6 BTNL2 C1orf53 C2 C3 C9 CFI CSNK2B CYP21A2 FKBPL FUT6 FYB1 GPANK1 HLA-B HLA-DRA HTRA1 LSM2 LST1 LY6G5C MICA MICB MSH5 NEK7 NFKBIL1 NOTCH4 NRTN PLEKHA1 PRRC2A SKIC2 SLC44A4 SYN3 TNXB TRIM31 TSBP1 VARS1 VWA7

Column: 41431_2020_639_MOESM1_ESM.docx-14-Overlapping_or_close_genes_-_10kb; 41431_2020_639_MOESM2_ESM.xlsx-T4_Significant_bins_sczd-overlaped_or_close_genes_-_10kb
Caption: Our method is based on the observation that under the collapsing test COLL (see **Supplementary Note a**)  TheExhaustiveGenomicScan_Supplementary_Revision2
Genes (25): ADA2 ADPGK B3GLCT BCL6 DHX29 EIF2S1 EML5 GALM IL22RA1 KDM5B KRT1 MUC16 NFXL1 OPN1SW PIK3CB PRCP PRSS3 SSRP1 TNS2 ULBP1 XPO1 ZBTB39 ZC3HC1 ZFR ZNF454

Column: 41431_2020_639_MOESM1_ESM.docx-15-Locus_name; 41431_2020_639_MOESM2_ESM.xlsx-T5_Summary_sczd-ID
Caption: Our method is based on the observation that under the collapsing test COLL (see **Supplementary Note a**)  TheExhaustiveGenomicScan_Supplementary_Revision2
Genes (36): ADA2 ADPGK B3GLCT BCL6 CISD2 DDIAS DHRS7 DHX29 EIF2S1 EML5 GALM IL22RA1 KDM5B KLHL12 KRT1 MUC16 NFXL1 NME1 NME2 OPN1SW PCNX4 PIK3CB PRCP PRSS3 RABIF SLC9B1 SSRP1 TNS2 UBE2D3 ULBP1 XPO1 ZBTB39 ZC3H14 ZC3HC1 ZFR ZNF454

Column: 41431_2020_639_MOESM2_ESM.xlsx-T2_Summary_aamd-Unnamed_1
Caption: threshold at 5 × 10−8 for AAMD and 2 × 10−6 for SCZD. See **Supplementary Material**  External_data
Genes (39): ABHD16A ATF6B BAG6 BTNL2 C1orf53 C2 C3 C9 CFI CSNK2B CYP21A2 FKBPL FUT6 FYB1 GPANK1 HLA-B HLA-DRA HTRA1 ID1 LSM2 LST1 LY6G5C MICA MICB MSH5 NEK7 NFKBIL1 NOTCH4 NRTN PLEKHA1 PRRC2A SKIC2 SLC44A4 SYN3 TNXB TRIM31 TSBP1 VARS1 VWA7

Column: 41431_2020_639_MOESM2_ESM.xlsx-T2_Summary_aamd-Unnamed_5
Caption: threshold at 5 × 10−8 for AAMD and 2 × 10−6 for SCZD. See **Supplementary Material**  External_data
Genes (83): ABCA1 ABHD2 ACAD10 APOC1 APOE ARHGAP21 ARMS2 ASPM ATF6B ATF7IP2 B3GLCT BCAR1 BTBD16 C2 C3 C9 CD63 CETP CFB CFH CFHR1 CFHR2 CFHR3 CFHR4 CFHR5 CFI CNN2 COL10A1 COL15A1 COL4A3 COL8A1 CTRB1 CTRB2 DDR1 DXO F13B FGD6 FRK FSHR FUT6 GPX4 GTF2A1L HERPUD1 HTRA1 IGFBP7 KCNT2 LHCGR LIPC MCUB MMP19 MMP9 NELFE NOTCH4 NPLOC4 NRTN NT5DC1 PBX2 PILRA PLEKHA1 POLR2B PRLR RAD51B RDH5 REST RLBP1 RORB SKIC2 SLC16A8 SLC44A4 SPEF2 SRPK2 SYN3 TGFBR1 TIMP3 TMEM97 TNR TNXB TRPM1 TRPM3 TSPAN10 VTN WHR1 ZBTB41

Column: 41431_2020_639_MOESM2_ESM.xlsx-T2_Summary_aamd-Unnamed_8
Caption: threshold at 5 × 10−8 for AAMD and 2 × 10−6 for SCZD. See **Supplementary Material**  External_data
Genes (61): ABHD16A AIF1 APOM ARMS2 ATF6B ATP6V1G2 BAG6 BTNL2 C2 C3 C4B C6orf47 C9 CFI CLIC1 CSNK2B CYP21A2 EHMT2 FKBPL FUT3 FUT6 FYB1 GPANK1 HLA-B HLA-DRA HSPA1A HSPA1B HSPA1L HTRA1 ID1 LHX9 LSM2 LST1 LTA LTB LY6G5B LY6G5C LY6G6D LY6G6F MICA MICB MSH5 NCR3 NEK7 NFKBIL1 NOTCH4 NRTN POU5F1 PRRC2A PSG1 SAPCD1 SLC44A4 SYN3 TCF19 TNF TNXB TRIM31 TSBP1 VARS1 VWA7 ZBTB12

Column: 41431_2020_Article_639.nxml--Gene
Caption: had OR < 1, so that the carrier status appeared to be protective (Table **3**)  A selection of bins with the locally most significant association signals in AAMD and SCZD data sets, detected by GECS and verified by SKAT31,937,762C2HTRA1C3MICBHLA-BCFIMICAFYBC933,798,630ADPGKNME1.NME2MUC16CERC1
Genes (11): ADPGK C2 C3 C9 CFI FYB1 HLA-B HTRA1 MICA MICB MUC16
